Gene lists read by software from the paper's tables and supplementary files (Rummagene). Names were converted to human gene symbols, whatever the organism studied; row order is not kept.

Genes (11): TET3 TET1 CXXC5 KMT2B CXXC4 KDM2B MBD1 KDM2A CXXC1 KMT2A DNMT1
Column: JCMM-23-740.nxml--Member
Caption: 1α,25‐dihydroxyvitamin D**3**  Interacting partners of CXXC5 proteinDishevelledHDAC1Smad2/3/4ATMVDRSUV39H1RBPJTet2

Paper: PMC6349197
